Paper: PMC10279469
Gene lists read by software from the paper's tables and supplementary files (Rummagene). Names were converted to human gene symbols, whatever the organism studied; row order is not kept.

Column: mmc1.xlsx-S6_-_AP-MS_CoV2_spike-AP-MS_CoV2_spike
Caption: Supplemental Tables S1–S12
Genes (192): RPL30 EIF4A1 TUBB TGM3 RPL11 RPL13 RPS27 NPM1 RPS7 KRT16 RPL7A KRT13 RPL28 HNRNPK DCD YME1L1 VIM RPS6 RPS19 RPS4X TPI1 RPL10A SRSF3 HNRNPH1 S100A9 HSPA5 PHB2 SLC25A5 RPL6 TPM3 RPS3A CHTOP CLSTN1 VWF RPL7 SRSF1 RPS13 FN1 HBD DDX17 FLNB H2BC21 KRT14 RPL22 RPS14 TMEM263 LDHA RPS12 MYC NDUFA6 RPS25 RPL36 EIF5A FLNA PABPC1 NDUFB10 HSPD1 EEF1A1 DSC1 RPS18 YBX1 KRT77 KRT6B TUBA1B ASAH1 APOD SNRPD2 UTP14A MSN CSTA FLG2 GSDMA GAPDH TGM1 H1-0 A2M SERPINB12 HNRNPM CS KRT10 VDAC1 NDUFB5 S100A7 H2AZ2 HNRNPC ARG1 HSP90AB1 COX4I1 NONO CAT SAMM50 SLC25A3 GOLGB1 RPL37A SLIRP MAP4 RPLP2 CTSD KRT6A RPL13A ATP5PO RAB10 KRT4 HNRNPA1 RPS20 H2AC20 RPS10 SERPINB3 ACTC1 RPS3 KRT5 RBMX KRT78 HSPA1B RPL12 PGRMC1 ERH RPL35 PSMB5 SFPQ RPL27 SRSF7 RPL26 VDAC2 BLMH ENO1 FBL RPS24 FLG SLC25A10 MPO ALYREF AZGP1 PPIA ANXA2 PRDX1 RPL8 ALDOA ATP5F1C HSPG2 HRNR SNRPD3 RPS27A ATP5PB ATAD3A NUCLEOLIN JUP RPS11 PIP RPL31 OCIAD1 DSG1 UQCRFS1 RPS16 ATP5F1B PSMB1 PHB1 GRN KRT9 ACTB FABP5 HNRNPA2B1 HSPB1 H2BC18 KRT17 KRT2 ATP5F1A S100A8 RPL23A RPL14 CASP14 RPL24 PTX3 PKM RPS23 MYH9 HSPA9 KRT80 CALM3 HSPA8 DSP TXN RPL32 ALB RPL21 RPL38 H1-3 YWHAZ SRSF10 RPLP0 KRT1 RPL23
